Paper: PMC9720402 (part 2 of 2)
Gene lists read by software from the paper's tables and supplementary files (Rummagene). Names were converted to human gene symbols, whatever the organism studied; row order is not kept.

Column: Table2.xlsx-Table_S6-Unnamed_3
Caption: Click here for additional data file
Genes (789): AAR2, ABCA12, ABCB6, ABHD2, ABHD3, ABI2, ABRAXAS2, ACER2, ACKR3, ACO1, ADAMTS7, ADAMTS8, ADAP2, ADARB2, ADAT1, ADCY1, ADCYAP1, ADCYAP1R1, ADGRL2, ADGRL3, ADGRL4, ADRB2, AEBP2, AFF2, AFF3, AGAP1, AGPAT2, AGRP, AGTR1, AHCTF1, AIFM2, ALDH5A1, ALDOB, ALLC, AMPH, ANK2, ANKHD1, ANKRD22, ANKRD44, ANKS1B, ANKZF1, ANO3, ANPEP, AP3S2, APBA1, APELA, APP, AQP1, ARF6, ARFGAP3, ARG2, ARHGEF12, ARL4C, ARL6IP5, ASB1, ASB13, ASB18, ASPNAT, ASPSCR1, ASTN2, ASXL3, ATAD2B, ATG9A, ATIC, ATP6V0D1, ATP6V0E2, AXL, BACE2, BAHD1, BANK1, BARD1, BAZ2B, BBOX1, BBS9, BCCIP, BCR, BEND5, BET1L, BHLHE41, BICC1, BMPR2, BORCS5, BRD2, BRINP1, BRSK1, BTF3L4, C17orf75, C2CD5, C5orf34, CA8, CABIN1, CABLES2, CACNA1C, CACNG3, CALHM5, CALHM6, CAMK2B, CAPN6, CAPN7, CARF, CBLB, CCDC149, CCDC171, CCDC91, CCK, CCNL1, CCNYL1, CCSAP, CCSER1, CD36, CD44, CD8A, CD99L2, CDC42SE2, CDC7, CDH10, CDH13, CDH4, CDK15, CDKL1, CENPP, CENPX, CEP112, CEP128, CEP164, CEP192, CEP43, CEP85, CFAP99, CGN, CH25H, CHAF1B, CHD1L, CHODL, CHRM2, CHST14, CHST3, CHST6, CKMT2, CLCN1, CLDN14, CLEC3B, CLPTM1L, CLVS1, CNOT4, CNR1, COA4, COCH, COL6A3, COMMD5, COQ10B, CORIN, COX15, CPLX1, CPT1A, CRHR1, CRYBG2, CRYL1, CSTA, CTPS1, CYB5R1, CYP19A1, CYP24A1, CZIB, DACH1, DAGLB, DCT, DCXR, DDTL, DDX4, DENND5A, DENND5B, DES, DGKB, DGKI, DGKQ, DHX32, DIAPH3, DISC1, DLC1, DLG5, DLGAP1, DLGAP4, DLX5, DLX6, DMAC2L, DNAI1, DNAJB2, DNAJC1, DNMT1, DNPEP, DOCK10, DOCK3, DOCK4, DOK2, DOP1B, DPF1, DPT, DPYSL3, DRC11, DSCAM, DSCAML1, DST, DUSP16, DYNC2H1, EBF1, ECM2, EDN1, EDRF1, EFL1, EFR3A, EGFL7, EHF, EIF1B, EIF2S3, EIF3G, ELP4, EML1, EML5, ENTPD7, ENTREP1, EPHA1, EPHA3, ERBB4, ERN1, ESCO1, ESRRG, ETNK1, ETV6, EXOC4, EXOC7, EXOSC7, FADS2, FAM110B, FAM162A, FAM184A, FAM199X, FAM20A, FARS2, FASLG, FBN1, FBXL17, FGD5, FGF14, FGFR1, FGFR1OP2, FGFRL1, FHIT, FIBIN, FIG4, FIGN, FILIP1, FKBP4, FLT4, FMN1, FN1, FOCAD, FOXC2, FOXJ1, FOXP1, FRMD4B, FSTL5, FUBP1, GABARAPL2, GABBR2, GABRG1, GALNT13, GALNTL6, GAS2, GAS7, GATA5, GBX2, GCK, GFRA3, GGH, GHR, GHRHR, GLB1L, GLDN, GLP2R, GLRX3, GMIP, GNAI1, GNG2, GNRHR, GOT1, GPC5, GPLD1, GPR50, GRAMD1C, GREB1L, GRHPR, GRID1, GRIK4, GRK4, GRM5, GRM7, GSG1L2, GSTCD, GSTT1, GTF3C1, GTF3C3, HAO1, HBEGF, HECW2, HEMK1, HERC2, HHLA1, HLCS, HMGA1, HMGB3, HMGCS1, HNF4G, HSD11B2, HTT, IFFO2, IFIT5, IGFBP5, IKZF2, IL15, IL31RA, IL6ST, ILF3, IMMP1L, INPP4B, INTS13, IPPK, IRF2BPL, IRF5, ISL1, ITFG2, ITGA4, ITSN1, JAG2, JAKMIP2, KANSL1L, KATNA1, KATNIP, KAZN, KBTBD8, KCNB1, KCNJ3, KCNJ6, KCNK1, KCNK16, KCNK17, KCNQ3, KCNQ5, KDELR2, KDM3B, KHDRBS3, KIAA0319, KIAA0753, KIAA1217, KIAA1328, KIAA1549, KIF16B, KIF26B, KIF6, KLF12, KLF13, KLF6, KLHDC2, KLHL2, KPNA1, KPNA5, KRT12, KRT222, KRT23, KRT40, KSR2, LACTB2, LAMA4, LAT2, LATS1, LATS2, LCORL, LDB2, LHFPL3, LHFPL4, LIPA, LMF2, LMNA, LMO1, LMO4, LMO7, LMOD3, LMX1B, LPCAT1, LRAT, LRP1B, LRP8, LRRC18, LRRC45, LRRC8D, LRRFIP1, LRTM2, LSAMP, LYPLAL1, MACROH2A2, MAGOH, MAML2, MAP10, MAP3K15, MAP3K21, MAP4K5, MARCHF4, MARCHF7, MARCKS, MAST4, MCAT, MDGA1, MED13L, MED21, MED31, MESP1, METTL16, MGST2, MIGA1, MIOX, MIS18A, MIX23, MLPH, MORC4, MORF4L2, MPHOSPH6, MREG, MRPL48, MRPL50, MRPS17, MRPS27, MTHFSD, MTMR1, MTMR14, MTR, MTUS1, MTX2, MYCBP2, MYEF2, MYH15, MYL9, NAALADL2, NADSYN1, NAV2, NCAM2, NCAPG, NCAPH2, NCOA7, NDOR1, NDUFS4, NEDD9, NEK2, NEMF, NET1, NEURL1, NEXN, NIM1K, NIPSNAP2, NKAIN3, NKRF, NKX2-3, NLGN4Y, NMNAT3, NNT, NOAZFP, NOVA1, NOX4, NPBWR1, NR3C2, NRP2, NTM, NTNG1, NTPCR, NUDCD3, NUDT14, NUDT3, NWD2, NXNL1, OGDHL, OLFM2, OPCML, OSBPL5, OSBPL6, OTUD4, OXR1, PAAF1, PACC1, PACSIN2, PAIP1, PAK3, PALM2AKAP2, PAM, PANK1, PANK3, PAPPA, PARD3, PARD3B, PAX3, PAX5, PCGF5, PCK1, PCNX2, PCSK6, PDE1A, PDE3A, PDE4D, PDE9A, PDHA2, PDS5B, PECR, PFDN1, PFDN4, PGAP1, PGCKA1, PGLS, PGM5, PHKB, PIF1, PIGM, PIRT, PITPNM3, PLEKHA5, PLEKHH1, PLEKHM3, PLOD2, PLSCR1, POGZ, POLDIP2, POLR1E, PPFIA2, PPFIBP1, PPIL4, PPP1R9B, PPP4R3A, PREP, PRICKLE2, PRKAR1A, PRKCE, PRLH, PRMT3, PRMT9, PSIP1, PSMB4, PSMD13, PSMD14, PTBP2, PTPN2, PTPRD, PTPRN, PTPRQ, PUS7, PXYLP1, RAB17, RAB36, RAB4A, RAC1, RAC3, RAE1, RALY, RALYL, RAMP1, RAPGEF2, RAPH1, RASAL1, RASSF8, RBBP6, RBBP8, RBBP8NL, RBM38, RBM45, RFC2, RFC5, RFNG, RFTN2, RGS7, RGS7BP, RHBDL3, RHOF, RHOT1, RIC8A, RIPPLY3, RLBP1, RMND5A, RNASEH2B, RNASET2, RNF103, RNF130, RNF150, RNF157, RNF20, RNF208, RNF224, RNF4, ROBO1, ROBO2, ROR2, RPS6, RRP7A, RSPH14, RUNX2, SAE1, SALL1, SCCPDH, SCMH1, SCO2, SCUBE1, SCUBE2, SEC31A, SEH1L, SELENOS, SEMA5A, SEMA6D, SEPTIN6, SERTM1, SESN3, SETD1A, SETD5, SETD7, SF3B1, SFSWAP, SH3BGRL3, SH3BP5, SHANK2, SHISAL1, SHPRH, SHROOM3, SIN3B, SIRT3, SLC10A7, SLC11A2, SLC12A7, SLC13A5, SLC15A5, SLC16A12, SLC17A9, SLC22A15, SLC24A2, SLC24A5, SLC25A28, SLC25A43, SLC25A5, SLC27A1, SLC30A1, SLC30A9, SLC35B3, SLC35F3, SLC38A9, SLC44A2, SLC4A10, SLC5A12, SLC67A1, SLC6A12, SLC6A6, SLC8A1, SLCO3A1, SLIT2, SLIT3, SMG6, SMIM7, SMOC2, SNRPA1, SOAT1, SORCS3, SOX5, SPAG16, SPO11, SPP2, SRR, SSBP3, SSPN, ST6GALNAC3, ST8SIA1, STC2, STEEP1, STK3, STK38L, SUCLG2, SUCO, SUSD4, SUSD6, TAAR2, TAAR5, TAB2, TACC1, TAFA2, TANK, TASOR2, TCF7L2, TDRD7, TENM1, TENM2, TGIF2, THAP9, THBS2, TIAM1, TJP2, TLL1, TLR5, TM7SF3, TMED3, TMEM120B, TMEM169, TMEM184C, TMEM192, TMEM231, TMEM252, TMEM267, TMEM38A, TMEM39A, TMEM63A, TMEM68, TMF1, TMOD1, TMX4, TNFAIP8, TNFRSF1A, TNKS, TPD52L2, TPGS2, TRAK1, TRAPPC3L, TRHDE, TRIM2, TRIP13, TRPM8, TSHR, TSPO, TTC29, TTC3, TTLL12, TTPA, TXNDC17, UBA3, UBE2A, UBE2F, UBE3C, UBXN11, UGT1A1, ULK1, UNC80, URB1, UROS, USP33, USP40, USP46, UST, VCAN, VNN1, VPS13C, VPS51, VPS8, VTCN1, VTI1B, VWC2L, WAC, WASHC2C, WDR12, WIPI1, WNK1, WSB2, XAF1, XCL1, XKR9, XPO7, XRCC4, YKT6, ZBTB44, ZBTB46, ZBTB5, ZC3H12D, ZC3H15, ZCCHC24, ZCCHC9, ZDHHC3, ZFAND2B, ZFHX4, ZFYVE19, ZFYVE26, ZFYVE9, ZMIZ1, ZNF207, ZNF302, ZNF326, ZNF518B, ZNF710, ZNF827, ZUP1, ZYX, ZZZ3

Column: Table2.xlsx-Table_S7-Unnamed_3
Caption: Click here for additional data file
Genes (767): AATF, ABCB1, ABCB6, ABCB9, ABCC1, ABCC6, ABTB1, ACAP3, ACOT7, ACOT8, ADAM12, ADAMTS19, ADAMTS6, ADARB2, ADAT1, ADGRB2, ADGRG2, ADGRL4, AFF2, AFG1L, AGAP1, AGO2, AGXT, AK5, ALG6, AMPH, ANGPT1, ANKDD1B, ANKRD11, ANKS1B, ANKZF1, ANO2, ANO3, ANXA10, AOPEP, AP1G1, AP3M2, AP4B1, APOBEC2, ARB2A, ARHGAP6, ARHGAP8, ARHGEF3, ARID1B, ARID3C, ARID5B, ARL14EP, ARL5B, ARL6IP1, ARMC10, ARMH3, ARRDC3, ARSK, ASCC3, ASIC5, ATF3, ATG10, ATG5, ATG9A, ATP11B, ATP1B3, ATP2B1, ATP5PF, ATXN3L, AUH, AUTS2, BANK1, BAZ2B, BBX, BCL2L15, BCL6, BCLAF1, BECN1, BHLHE40, BICD2, BMF, BMPR2, BRF1, BRINP1, BRPF3, BRSK1, BST1, BTBD8, C1orf210, CACNA1D, CACNA1E, CACNA2D3, CAMK2D, CAMSAP2, CAPS2, CARMIL1, CARS1, CASK, CAST, CBFA2T2, CCDC125, CCDC191, CCL19, CCNY, CCR10, CCSER1, CD200R1L, CD38, CDC14B, CDC20, CDC27, CDH13, CDH6, CDK14, CDK15, CENPH, CEP126, CEP170, CEP192, CERS6, CETN3, CFAP20, CFC1, CHD7, CHIC2, CHRDL2, CHRM4, CHST6, CHST8, CHST9, CHSY3, CKAP2, CKS2, CLASP2, CLDN8, CLK2, CLXN, CNTD1, CNTFR, CNTNAP1, COG5, COL22A1, COL4A1, COL4A2, COL5A1, COQ10B, COTL1, CPSF2, CRADD, CROT, CRTAP, CSMD1, CSNK1G1, CSNK2A2, CSTPP1, CTNNA2, CTSA, CTSV, CWC27, CYP3A4, DCAF12L2, DCLK1, DCLRE1B, DCTN2, DCTN3, DCUN1D1, DDX4, DEF8, DGKB, DGKI, DGKZ, DHODH, DHX29, DHX38, DIAPH3, DIRAS1, DLGAP1, DLL4, DNAAF11, DNAI1, DNAJC6, DOLK, DRC4, DYNLT2, ECT2, EDA2R, EDIL3, EEA1, EEF2K, EEPD1, EFNB1, EHF, EIF4G3, ELOC, ELOVL1, EML4, EML6, ENHO, ENOPH1, ENOX1, EP400, EPAS1, EPHA1, EPHB3, EPHX4, ERAP1, ERC2, ERMARD, ESRRG, EXOC4, EYA4, EZH1, FAABTP, FABP4, FABP5, FABP9, FAM135B, FAM81B, FANCC, FARP1, FARS2, FBP1, FBP2, FBXL17, FBXO4, FDPS, FER, FER1L6, FGD3, FGD4, FGF12, FGF14, FMC1, FOXD3, FOXP4, FRMPD4, FRZB, FST, FUCA2, FZD7, G6PC2, GABARAPL2, GABBR2, GABRG3, GALNT11, GALT, GARRE1, GAS2, GATA5, GCLC, GDF9, GGH, GK5, GLB1, GLB1L, GLI2, GLMN, GMDS, GNAQ, GNAT3, GPM6A, GPR153, GPR158, GPR34, GRIA4, GRID2, GRIK2, GRIK4, GRM1, GRM5, GRM8, GSK3B, GSX2, GTPBP8, GUCD1, HAAO, HABP4, HAPSTR1, HBA1, HBZ, HDHD2, HDX, HECTD2, HES2, HIPK1, HNRNPD, HNRNPDL, HRH3, HS3ST5, HSD17B3, ICMT, IGFBP2, IGFBP5, IL11RA, IL12RB2, IL18R1, IL18RAP, IL21R, IL31RA, IL7, ILDR1, INTS8, ITGB8, ITPKB, JAM2, JMY, KANSL1, KAT6A, KATNAL2, KAZN, KCNB2, KCNH7, KCNIP2, KCNJ5, KCNK2, KCNV2, KDM8, KGD4, KHDRBS1, KHDRBS2, KIAA0825, KIF1A, KIF21A, KIF26B, KIF5A, KIRREL3, KLF12, KLF3, KLF6, KLHL1, KLHL24, KLHL36, LAMA1, LAMA3, LAS1L, LAT2, LDB2, LDLRAD4, LEAP2, LEPR, LEPROT, LEUTX, LHFPL2, LIFR, LINGO2, LMNA, LNPK, LNX1, LPL, LRP6, LRRC2, LRRC8A, LRRFIP1, LUC7L2, LUZP2, LVRN, LY86, MAB21L4, MALRD1, MAN1C1, MAN2A1, MANSC1, MAOA, MAP2K5, MAP3K1, MAP3K15, MAPK13, MAPK14, MB21D2, MBIP, MBLAC2, MC1R, MC2R, MCC, MCTP1, MDGA1, MDK, MED27, METTL4, MGLL, MICU2, MID1, MID2, MIER1, MINAR2, MIPOL1, MLLT6, MMP15, MMRN1, MMUT, MOB3B, MOS, MPL, MRPL28, MRPL53, MRPS31, MSN, MTFR1L, MTG2, MTREX, MTTP, MVP, MYCT1, MYH7B, MYO9A, NAAA, NAP1L4, NAPEPLD, NAPG, NAV2, NBAS, NBEA, NCAM2, NCAPG, NCEH1, NCOR2, NDC80, NDST4, NDUFAF5, NDUFAF7, NDUFB1, NDUFS4, NECAB3, NEGR1, NEK3, NEK5, NELL2, NETO1, NEURL2, NFIL3, NFYA, NKAIN2, NKAIN3, NLGN1, NOC4L, NR2E1, NR2F1, NR3C2, NRF1, NRIP1, NRP1, NRP2, NRXN1, NSMCE1, NSUN6, NTRK2, NUB1, NUDT14, NUP188, NUP205, NWD1, NXNL2, OARD1, OCA2, OGFOD2, OPA1, ORM1, OSBPL2, OSBPL5, OTOGL, OXCT1, PACC1, PAH, PAPLN, PAQR9, PARD3, PBRM1, PCDH9, PCGF2, PDE4B, PDGFA, PDHA2, PDLIM1, PELI3, PEX1, PGAP6, PGM5, PHACTR1, PHIP, PHLDA2, PHLPP1, PHLPP2, PIAS2, PICALM, PIEZO2, PIGM, PIK3CG, PKDCC, PLAG1, PLCE1, PLCH1, PLCL1, PLCXD3, PLEKHG5, PLOD2, PLPP1, PLPPR1, PLSCR1, PLTP, PNPLA4, PNPLA7, POLD3, POLK, PPEF2, PPFIA2, PRDM1, PRKAR2B, PRKD3, PRMT3, PRNP, PROM2, PRPSAP1, PRRC1, PRXL2C, PSMD14, PSMD7, PSME3, PSME4, PTBP2, PTCH1, PTP4A2, PTPN14, PTPN22, PTPN5, PTPRD, PTPRQ, PUM3, PUSL1, QNG1, QSOX2, QTRT2, RAB19, RAB39B, RAB8B, RABGAP1L, RALYL, RAMP2, RAMP3, RAP1GDS1, RAPGEF2, RAPGEF5, RASSF2, RB1CC1, RBFOX1, RBM48, RBMS3, RC3H1, RET, RFC2, RFESD, RFX3, RGS7, RGS7BP, RHBG, RHOBTB1, RHOBTB3, RIMOC1, RIMS4, RIPK2, RMI1, RMP64, RNF180, RNF207, RNF217, RNGTT, ROBO2, ROCK1, ROCK2, ROR2, ROS1, RPL8, RPLP1, RPP25L, RPS15A, RPS16, RPS23, RPS27L, RSU1, RTKN2, RUSC1, S100A12, S100A16, S100A4, S100A6, SATB2, SCAF4, SCCPDH, SCFD2, SCGN, SDAD1, SDK1, SDR42E2, SECISBP2, SEMA4D, SEMA6D, SERGEF, SERPINA10, SERPINC1, SERTAD4, SF3B1, SFSWAP, SGCG, SGIP1, SGK3, SGTA, SH3BP4, SH3KBP1, SHC3, SIGMAR1, SIPA1L1, SKIC3, SLC15A1, SLC22A7, SLC24A4, SLC25A15, SLC25A25, SLC27A6, SLC30A5, SLC30A6, SLC35B4, SLC35D1, SLC37A3, SLC38A9, SLC39A11, SLC39A13, SLC39A3, SLC40A1, SLC67A1, SLC9A9, SLF1, SLIT3, SMARCA2, SMARCA4, SMG1, SMKR1, SMYD3, SNED1, SNX13, SNX21, SNX3, SOD1, SORCS3, SOX17, SOX6, SPAG16, SPAST, SPC25, SPHK1, SPTBN1, SPTLC1, SREK1IP1, SS18L2, ST18, ST3GAL4, ST8SIA1, STARD3NL, STAU2, STEAP2, STK24, STMN2, STRIP2, STX2, SUGCT, SUSD3, SYNE2, SYT14, TAAR9, TACR3, TAF13, TAFA5, TARP, TAT, TBC1D12, TBC1D22A, TBL1XR1, TBR1, TCF25, TDO2, TDRD15, TECTB, TEK, TFDP2, TGFBRAP1, THADA, THOC1, THOP1, TIE1, TIMM9, TLE4, TLN1, TMEFF2, TMEM125, TMEM132C, TMEM150C, TMEM178B, TMEM200A, TMEM231, TMEM252, TMEM63A, TMPPE, TMTC1, TNFAIP3, TNFRSF25, TNNC2, TPH1, TPK1, TPM2, TRAK1, TRAPPC9, TRIP11, TRMT10A, TRPC4AP, TSHZ1, TSHZ2, TSNARE1, TSPAN18, TSPO2, TTBK1, TTL, TTPA, TUBAL3, TUBB3, TWIST2, U2SURP, UBE2C, UBE2E2, UBE2G1, UBE2O, UBN2, UBP1, UGT1A1, UNC5C, UPB1, UQCRQ, USB1, USP10, USP14, USP3, USP33, USP34, USP35, UXS1, VBP1, VIP, VLDLR, VPS13A, VPS25, VPS36, VPS37B, VSTM4, WDR17, WDR47, WDR86, WWP2, XRN1, YEATS2, YTHDC2, ZBTB10, ZC2HC1A, ZCCHC17, ZFAND2B, ZFC3H1, ZFHX4, ZFPM1, ZFPM2, ZNF319, ZNF365, ZNF367, ZNF469, ZNF804A, ZSWIM3, ZZZ3

Column: fgene-13-985228.pdf-2-Candidate_gene
Genes (5): EGR1, GRM5, MLPH, RAB17, SOX5
